Paper: PMC9745174 (part 2 of 4)
Source: Rummagene, which extracts columns of genes from supplementary tables. Genes are given as human symbols even where the study used another organism, and not in the table's order.

Column: Table_2.xlsx-ALL-APOE
Caption: and NCBI (https://www.ncbi.nlm.nih.gov/). A total of 2,209 ATGs were identified in the datasets ( **Supplemental Table 2**)  Click here for additional data file
Genes (1972): ABCA1, ABCB1, ABCB6, ABCE1, ABCG1, ABHD5, ABL1, ABL2, ABR, ACACB, ACAP2, ACAP3, ACBD5, ACER2, ACSS2, ACTA1, ACTA2, ACTB, ACTC1, ACTG1, ACTG2, ACTR2, ACTR3, ACTR3B, ADAM17, ADH5, ADI1, ADIPOQ, ADNP, ADRA1A, ADRB2, ADRM1, AEN, AFG2A, AFG2B, AFG3L2, AGBL2, AGER, AGFG1, AGO2, AGT, AHI1, AHSG, AIFM1, AIM2, AKR1B10, AKT1, AKT1S1, AKT2, AKT3, ALDH1A1, ALDH1A3, ALDH2, ALK, ALPG, ALPI, ALPL, ALPP, AMBRA1, ANAPC10, ANG, ANGPT1, ANGPT2, ANGPTL8, ANK1, ANK2, ANK3, ANKDD1A, ANKK1, ANKRD28, ANKRD44, ANTXR2, ANXA1, ANXA2R, ANXA7, AP1AR, AP1B1, AP1G1, AP1G2, AP1M1, AP1M2, AP1S1, AP1S2, AP1S3, AP2A1, AP2A2, AP2B1, AP2M1, AP2S1, AP3B2, AP3D1, AP3M1, AP3M2, AP4B1, AP4E1, AP4M1, APAF1, APLNR, APOA1, APOL1, APOL6, APP, AQP5, AR, ARAF, ARF6, ARFGEF1, ARFGEF2, ARFIP2, ARG2, ARHGAP10, ARHGAP22, ARHGAP24, ARHGAP26, ARHGAP42, ARHGEF17, ARHGEF4, ARHGEF9, ARL2, ARL3, ARNT, ARNT2, ARRB1, ARRB2, ARSA, ARSB, ASF1A, ASIC1, ATF2, ATF4, ATF6, ATG10, ATG101, ATG12, ATG13, ATG14, ATG16L1, ATG16L2, ATG2A, ATG2B, ATG3, ATG4A, ATG4B, ATG4C, ATG4D, ATG5, ATG7, ATG9A, ATG9B, ATIC, ATL3, ATM, ATP13A2, ATP1A1, ATP5IF1, ATP6AP2, ATP6V0A1, ATP6V0A2, ATP6V0B, ATP6V0C, ATP6V0D1, ATP6V0D2, ATP6V0E1, ATP6V0E2, ATP6V1A, ATP6V1B1, ATP6V1B2, ATP6V1C1, ATP6V1C2, ATP6V1D, ATP6V1E1, ATP6V1E2, ATP6V1G1, ATP6V1G2, ATP6V1H, ATR, ATXN2, ATXN3, ATXN7, AURKA, AURKB, AVP, AXL, BAD, BAG1, BAG3, BAG5, BAK1, BAMBI, BANF1, BAX, BBC3, BCL2, BCL2A1, BCL2L1, BCL2L10, BCL2L11, BCLAF1, BCR, BDNF, BECN1, BECN2, BID, BIK, BIRC2, BIRC5, BIRC6, BIRC7, BLACAT1, BLCAP, BLK, BMAL1, BMAL2, BMF, BMI1, BMP2, BMP4, BMPR1B, BMPR2, BMX, BNIP1, BNIP3, BNIP3L, BOK, BPIFB3, BRAF, BRCA1, BRD4, BRSK1, BRSK2, BSCL2, BSG, BSN, BST2, BTRC, C19orf12, C1QBP, C1QTNF9, C3, C9orf72, CA9, CAB39, CACNG5, CACYBP, CALCOCO2, CALR, CAMK1, CAMK1D, CAMK1G, CAMK2A, CAMK2B, CAMK2D, CAMK2G, CAMKK1, CAMKK2, CAMP, CAMSAP2, CANX, CAPN1, CAPN10, CAPN11, CAPN12, CAPN13, CAPN14, CAPN2, CAPN3, CAPN5, CAPN6, CAPN7, CAPN8, CAPN9, CAPNS1, CAPNS2, CARM1, CASP1, CASP10, CASP3, CASP4, CASP8, CASP9, CASR, CAV1, CBX5, CC2D1A, CCDC172, CCDC191, CCDC88A, CCDC92, CCL2, CCL5, CCN2, CCND1, CCNE1, CCNF, CCNG1, CCNY, CCPG1, CCR2, CCR5, CD209, CD24, CD274, CD34, CD36, CD4, CD40, CD40LG, CD44, CD46, CD47, CD5L, CD82, CD84, CDC37, CDH1, CDH17, CDK1, CDK11A, CDK11B, CDK13, CDK16, CDK17, CDK18, CDK2, CDK5, CDK5R1, CDK5RAP3, CDKL1, CDKL4, CDKL5, CDKN1A, CDKN1B, CDKN1C, CDKN2A, CDX1, CEBPB, CELF1, CELF2, CELF3, CELF5, CERKL, CERS5, CERS6, CFL1, CFLAR, CFTR, CGAS, CHAC2, CHEK1, CHKA, CHM, CHMP2A, CHMP2B, CHMP3, CHMP4A, CHMP4B, CHMP4C, CHMP6, CHUK, CIP2A, CISD2, CLCN3, CLDN1, CLDN2, CLEC12A, CLEC16A, CLEC4G, CLN3, CLOCK, CLPP, CLTA, CLTB, CLTC, CLU, CNOT4, CNTNAP3, COL18A1, COL1A1, COL4A6, COL6A1, COPS3, COPZ1, COPZ2, CPT1C, CPTP, CREBBP, CREBRF, CREG1, CRHR1, CRHR2, CROCC, CSF1, CSNK1A1, CSNK1A1L, CSNK1D, CSNK1G2, CSNK2A1, CSNK2A2, CSNK2B, CTLA4, CTNNB1, CTSA, CTSB, CTSC, CTSD, CTSE, CTSK, CTSL, CTSS, CTSV, CTTN, CUL3, CUL4A, CUL4B, CX3CL1, CX3CR1, CXCL12, CXCL17, CXCL2, CXCL8, CXCL9, CXCR3, CXCR4, CYB5A, CYLD, CYP19A1, CYP2E1, DAB2, DAB2IP, DACT1, DAOA, DAP, DAPK1, DAPK2, DAPK3, DAPL1, DAW1, DAXX, DCK, DCN, DCTPP1, DDIT3, DDIT4, DDX53, DEDD, DEFB103A, DEFB4A, DENND3, DEPDC5, DEPP1, DEPTOR, DES, DHRSX, DICER1, DIRAS3, DLC1, DLG5, DMPK, DMXL2, DNAJA3, DNAJB1, DNAJB11, DNAJB6, DNAJB9, DNAJC12, DNM1, DNM1L, DNM2, DNM3, DNMT1, DNPEP, DRAM1, DRAM2, DRC4, DRC9, DRD2, DRD3, DUOX1, DVL1, DVL2, DVL3, DYNLL1, DYNLL2, DYNLT1, E2F1, E2F2, EDEM1, EEF1A1, EEF1A2, EEF1E1, EEF2, EEF2K, EGFR, EGR1, EHMT2, EI24, EIF2AK1, EIF2AK2, EIF2AK3, EIF2AK4, EIF2S1, EIF4E, EIF4E1B, EIF4EBP1, EIF4EBP2, EIF4EBP3, EIF4G1, EIF4G2, EIF4G3, EIF5A, ELAPOR1, ELAPOR2, ELAVL1, ELK3, EMC6, EMD, ENG, EP300, EPAS1, EPG5, EPHA1, EPHA2, EPHA3, EPHA4, EPHA5, EPHB1, EPHB2, EPHB3, EPM2A, EPN1, EPN2, EPN3, EPS8, ERBB2, ERBB3, ERBB4, ERCC4, ERN1, ERN2, ERO1A, ESR1, ESR2, ESRRA, ETS1, EVA1A, EWSR1, EXOC1, EXOC2, EXOC3, EXOC3L1, EXOC3L4, EXOC4, EXOC5, EXOC6, EXOC6B, EXOC7, EXOC8, EZH2, FADD, FAS, FAT4, FBP1, FBXL2, FBXL20, FBXO2, FBXO7, FBXW5, FBXW7, FEZ1, FEZ2, FGF21, FGF7, FGFR1, FGFR2, FGFR3, FGR, FHIT, FIS1, FKBP1A, FKBP1B, FKBP5, FKBP8, FLCN, FLII, FLNC, FLT1, FLT3, FNBP1L, FOS, FOXA2, FOXE1, FOXK1, FOXK2, FOXM1, FOXO1, FOXO3, FSCN1, FSTL1, FTL, FUNDC1, FUNDC2, FUS, FUT1, FYCO1, FZD5, GAA, GABARAP, GABARAPL1, GABARAPL2, GAK, GAPDH, GAPDHS, GARS1, GAS1, GAST, GATA4, GATAD2A, GBA1, GBF1, GCA, GFAP, GFER, GFRA1, GGT1, GHRL, GJA1, GJA8, GJB5, GLA, GLDC, GLI1, GLI3, GLIPR2, GLUD1, GNAI3, GNRHR, GOLGA2, GOLGA4, GOLM1, GOPC, GPNMB, GPR137, GPR137B, GPR37, GPRC6A, GPSM1, GPX1, GPX4, GRAMD1A, GRAMD1B, GRB2, GRID1, GRID2, GRIN2B, GRN, GRP, GSK3A, GSK3B, H2AX, H3C14, H4C14, HAP1, HARBI1, HAVCR1, HAX1, HCK, HCRT, HDAC1, HDAC10, HDAC4, HDAC5, HDAC6, HDAC7, HDAC8, HERC1, HERC3, HERPUD1, HEXIM1, HGF, HGS, HIF1A, HIF1AN, HIF3A, HIPK3, HK2, HLA-B, HLTF, HMBOX1, HMGA2, HMGB1, HMGB4, HMGCS2, HMGN2, HMGN5, HMOX1, HNRNPK, HOXA10, HOXB13, HOXC6, HOXC9, HPGD, HPSE, HRAS, HSD17B4, HSF1, HSP90AA1, HSP90AB1, HSPA1A, HSPA1B, HSPA1L, HSPA2, HSPA5, HSPA6, HSPA8, HSPA9, HSPB1, HSPB7, HSPB8, HSPG2, HTR2B, HTRA2, HTT, HUNK, HUWE1, HYPK, IAPP, IARS1, IBTK, ICAM1, ICMT, ID1, ID2, ID3, IDO1, IFI16, IFI27, IFI30, IFNA1, IFNA10, IFNA13, IFNA14, IFNA16, IFNA17, IFNA2, IFNA21, IFNA4, IFNA5, IFNA6, IFNA7, IFNA8, IFNB1, IFNG, IFT20, IFT88, IGF1, IGF1R, IGF2BP1, IGFBP3, IKBKB, IKBKE, IKBKG, IL10, IL10RA, IL12A, IL12B, IL13, IL17A, IL18, IL1B, IL23A, IL23R, IL24, IL33, IL36G, IL37, IL4, IL6, IL6R, IL7R, ILRUN, ING1, INPP5E, INS, INSR, INSRR, INTS13, IQSEC2, IRF1, IRF3, IRF8, IRGM, IRS1, IRS2, IRS4, ISG15, ITGA3, ITGA5, ITGA6, ITGB1, ITGB2, ITGB3, ITGB4, ITLN1, ITPKB, ITPR1, ITPR2, ITPR3, JAK1, JAK2, JMJD6, JUN, KANK3, KAT2B, KAT5, KAT6A, KAT6B, KAT7, KAT8, KCNB1, KCNH7, KCNIP1, KCNN4, KDELR1, KDELR2, KDM1A, KDM2B, KDM4A, KDM4B, KDR, KEAP1, KIF25, KIF5B, KISS1, KIT, KITLG, KL, KLF4, KLHL1, KLHL12, KLHL13, KLHL17, KLHL18, KLHL2, KLHL20, KLHL22, KLHL24, KLHL28, KLHL3, KLHL4, KLHL5, KLHL8, KLK1, KLK6, KPNA2, KPNA6, KRAS, KRT18, KRT5, KRT6A, KRT6B, KRT6C, KRT71, KRT72, KRT73, KRT74, KRT75, KRT76, KRT79, KRT8, KRT81, KRT82, KRT83, KRT84, KRT85, KSR1, KSR2, LACRT, LACTBL1, LAMP1, LAMP2, LAMP3, LAMTOR1, LAMTOR2, LAMTOR3, LAMTOR4, LAMTOR5, LARP1, LARS1, LATS1, LATS2, LCK, LCN2, LDHA, LDHB, LDLR, LEP, LEPR, LGALS1, LGALS3, LGALS8, LGALS9, LGMN, LILRB1, LITAF, LIX1, LIX1L, LMNA, LPA, LPIN1, LPIN2, LPIN3, LRBA, LRG1, LRP1, LRPPRC, LRRC25, LRRFIP2, LRRK2, LRSAM1, LTBP1, LYST, LZIC, LZTS1, M6PR, MACC1, MAD1L1, MAGED1, MAGT1, MAN2A2, MAN2B1, MAN2C1, MAOA, MAP1B, MAP1LC3A, MAP1LC3B, MAP1LC3B2, MAP1LC3C, MAP1S, MAP2K1, MAP2K2, MAP2K3, MAP2K4, MAP2K5, MAP2K6, MAP2K7, MAP3K11, MAP3K14, MAP3K6, MAP3K7, MAP3K7CL, MAP4K1, MAP4K2, MAP4K3, MAP4K5, MAPK1, MAPK10, MAPK14, MAPK15, MAPK3, MAPK7, MAPK8, MAPK8IP1, MAPK9, MAPKAP1, MAPKAPK2, MAPKAPK3, MAPRE1, MAPT, MARCHF2, MARCHF6, MARCHF7, MARK1, MARK2, MARK3, MARK4, MAVS, MBTPS2, MCL1, MCOLN1, MCOLN2, MCOLN3, MED19, MEF2A, MEFV, MELK, MERTK, MET, MFF, MFN1, MFN2, MFSD8, MID2, MIF, MINK1, MITF, MLH1, MLKL, MLST8, MLXIPL, MMP1, MMP13, MMP14, MMP9, MSI2, MST1, MT2A, MT3, MTA1, MTCL1, MTCL2, MTCL3, MTDH, MTERF3, MTM1, MTMR1, MTMR14, MTMR2, MTMR3, MTMR4, MTMR6, MTMR7, MTMR8, MTMR9, MTOR, MTPAP, MTRF1L, MUC5AC, MUL1, MVB12A, MVP, MX1, MX2, MYC, MYCBP2, MYD88, MYH11, MYLK, MYLK3, MYO1C, MYO3A, MYO6, NACC1, NAF1, NAMPT, NAPA, NAPSA, NAT10, NBEA, NBR1, NCAPD3, NCKAP1, NCOA3, NCOA4, NDRG2, NEDD4, NF1, NFE2, NFE2L1, NFE2L2, NFE2L3, NFKB1, NFKB2, NFKBIA, NFKBIB, NFKBID, NFKBIE, NFKBIZ, NGF, NGFR, NHERF1, NHLRC1, NIBAN1, NIN, NIPBL, NKAP, NKX2-3, NLRC3, NLRC4, NLRC5, NLRP1, NLRP12, NLRP13, NLRP14, NLRP2, NLRP3, NLRP4, NLRP5, NLRP6, NLRP7, NLRP8, NLRP9, NLRX1, NMI, NMT1, NOD1, NOD2, NOP53, NOS2, NOS3, NOTCH1, NOTCH3, NOX4, NOXO1, NPAS2, NPAS3, NPC1, NPC1L1, NPHS2, NPM1, NPR3, NPRL2, NPRL3, NR1D2, NR1H4, NR2C2, NR3C1, NR4A1, NRAS, NRBF2, NRBP2, NRG1, NRG2, NRG3, NSFL1C, NTRK1, NTRK2, NUAK1, NUAK2, NUFIP1, NUMB, NUPR1, NVL, OFD1, OGT, OLR1, OPA1, OPHN1, OPTN, OSBPL1A, OSBPL7, OSCP1, OSGIN1, OTUD7B, P4HB, PA2G4, PABPN1, PACRG, PACS2, PADI4, PAFAH1B2, PAK1, PAK2, PAK3, PAK4, PAK5, PAK6, PAN3, PAQR3, PARD3, PARK7, PARL, PARP1, PAX3, PCBP1, PCDH17, PCK2, PCLAF, PDCD10, PDCD4, PDCD6IP, PDE10A, PDE4A, PDIA6, PDK1, PDPK1, PDZK1IP1, PEA15, PEBP1, PEG3, PELP1, PER1, PEX1, PEX13, PEX14, PEX2, PEX3, PEX5, PEX5L, PFKFB3, PFKFB4, PFN1, PGA3, PGA4, PGA5, PGAM5, PGF, PGR, PGRMC1, PHB1, PHB2, PHF23, PHLDA1, PHLDA2, PHLPP2, PI4K2A, PI4KB, PIAS4, PICALM, PIK3C2A, PIK3C2B, PIK3C3, PIK3CA, PIK3CB, PIK3CD, PIK3CG, PIK3R2, PIK3R4, PIKFYVE, PIM2, PIM3, PINK1, PIP4K2A, PIP4K2B, PIP4K2C, PIP5K1A, PIP5K1B, PIP5K1C, PKD2, PKLR, PKM, PKN1, PKN2, PKN3, PLA2G4A, PLA2G5, PLAA, PLAC8, PLCB4, PLCD1, PLCG1, PLCG2, PLCH1, PLCH2, PLD1, PLD2, PLEKHF1, PLEKHF2, PLEKHM1, PLEKHM2, PLK1, PLK2, PLK3, PLSCR1, PMAIP1, PMEPA1, PML, PNCK, PNPLA2, PNPLA5, POC1A, POC1B, POLDIP2, POU5F1, PPAN, PPARA, PPARG, PPARGC1A, PPIAL4A, PPP1CA, PPP1CC, PPP1R13L, PPP1R15A, PPP1R3B, PPP2CA, PPP2CB, PPP2R1A, PPP2R1B, PPP2R2A, PPP2R2B, PPP2R2C, PPP2R2D, PPP2R3A, PPP2R3B, PPP2R3C, PPP2R5A, PPP2R5B, PPP2R5C, PPP2R5D, PPP2R5E, PPP3CA, PPP4C, PPP6C, PPT1, PRAM1, PRDX1, PRDX2, PREX1, PREX2, PRG4, PRKAA1, PRKAA2, PRKAB1, PRKAB2, PRKACA, PRKACB, PRKAG1, PRKAG2, PRKAG3, PRKAR1A, PRKCA, PRKCB, PRKCD, PRKCE, PRKCG, PRKCH, PRKCI, PRKCQ, PRKCSH, PRKCZ, PRKD1, PRKDC, PRKN, PRMT1, PRMT3, PRMT8, PRNP, PRODH, PROM1, PRPF8, PRR13, PRR5, PRR5L, PRSS57, PSAP, PSEN1, PSEN2, PSMD10, PTBP1, PTEN, PTGER4, PTK2, PTK6, PTP4A3, PTPA, PTPN2, PTPN22, PTPRS, PYCARD, PYCR2, QDPR, QSOX1, RAB10, RAB11A, RAB12, RAB13, RAB18, RAB1A, RAB1B, RAB23, RAB24, RAB29, RAB30, RAB32, RAB33B, RAB35, RAB39A, RAB39B, RAB3GAP1, RAB3GAP2, RAB3IP, RAB41, RAB4A, RAB5A, RAB5B, RAB5C, RAB7A, RAB7B, RAB8A, RAB9A, RABGEF1, RABL3, RAC1, RAC3, RACK1, RAD23A, RAD51, RAF1, RALA, RALB, RALGAPA1, RALGAPA2, RALYL, RARA, RARRES1, RARRES2, RASAL2, RASD2, RASIP1, RASSF1, RB1, RB1CC1, RBPJ, RBX1, RCAN1, RCC2, RDH12, REL, RELA, RELB, RELN, RET, RETREG1, RGL1, RGS19, RHEB, RICTOR, RIGI, RIPK1, RIPK2, RIPK3, RIPK4, RMC1, RMDN3, RNASEL, RND3, RNF152, RNF166, RNF168, RNF185, RNF216, RNF41, RNF5, ROCK1, ROCK2, ROS1, RPIA, RPL15, RPS19, RPS27L, RPS6KA1, RPS6KA3, RPS6KA4, RPS6KA6, RPS6KB1, RPS6KB2, RPTOR, RRAGA, RRAGB, RRAGC, RRAGD, RUBCN, RUBCNL, RUFY4, RUNX1, RUNX2, RUNX3, RUSC1, RUSC2, RYR1, RYR2, RYR3, S100A4, S100A8, S100A9, S1PR1, SAR1A, SAR1B, SBF2, SCD, SCFD1, SCOC, SCRIB, SDCBP, SDHD, SEC16A, SEC16B, SEC22B, SEC23A, SEC23B, SEC24B, SEC24C, SEC24D, SERPINA1, SERPINA4, SERPINF1, SESN1, SESN2, SESN3, SET, SGK1, SGK2, SGPP1, SH3BP4, SH3GL1, SH3GL2, SH3GL3, SH3GLB1, SH3GLB2, SHC1, SHC2, SHC3, SHC4, SHH, SIDT1, SIDT2, SIGMAR1, SIK1, SIK2, SIK3, SIM2, SIN3A, SIN3B, SIPA1L3, SIRT1, SIRT2, SIRT3, SIRT4, SIRT5, SIRT6, SIX1, SKP2, SLC11A2, SLC16A1, SLC16A3, SLC1A1, SLC1A2, SLC1A4, SLC1A5, SLC1A6, SLC1A7, SLC25A46, SLC27A4, SLC29A1, SLC2A4, SLC2A8, SLC2A9, SLC33A1, SLC36A1, SLC36A4, SLC37A4, SLC38A9, SLC3A1, SLC3A2, SLC5A5, SLC67A1, SLC7A10, SLC7A11, SLC7A5, SLC7A6, SLC7A7, SLC7A8, SLC7A9, SMAD1, SMAD2, SMAD3, SMAD4, SMAD5, SMAD7, SMARCA4, SMCR8, SMG1, SMIM31, SMPD1, SMPDL3B, SMURF1, SMYD3, SNAI1, SNAP29, SNAPIN, SNCA, SNF8, SNPH, SNRK, SNRNP40, SNRNP70, SNX1, SNX10, SNX14, SNX18, SNX30, SNX32, SNX4, SNX5, SNX6, SOCS3, SOD1, SOD2, SOS1, SOS2, SOX18, SOX2, SP1, SP8, SPAG5, SPARC, SPATA13, SPATA18, SPATA31E1, SPG11, SPG7, SPHK1, SPHK2, SPI1, SPINK1, SPNS1, SPP1, SPRED2, SPTLC1, SPTLC2, SQSTM1, SRC, SREBF1, SREBF2, SRP54, SRPX, SRSF3, SSB, SSNA1, SSRP1, ST13, STAM, STAM2, STAT1, STAT3, STBD1, STING1, STK11, STK24, STK25, STK26, STK36, STK38, STK38L, STK4, STMN1, STUB1, STX12, STX17, STX5, STX7, STX8, STXBP1, STXBP2, STXBP3, SUB1, SULF1, SUMO1, SUPT20H, SUPT5H, SVIP, SYF2, SYNJ1, SYNPO2, SYT11, SYVN1, TAB2, TAB3, TAGLN, TARDBP, TAX1BP1, TBC1D12, TBC1D14, TBC1D17, TBC1D25, TBC1D4, TBC1D5, TBC1D7, TBK1, TBKBP1, TCF20, TCF3, TCHP, TCIRG1, TCTN2, TECPR1, TECPR2, TELO2, TEP1, TERT, TET1, TET2, TEX264, TFDP3, TFE3, TFEB, TFRC, TGFB1, TGFB2, TGFBI, TGFBR2, TGFBRAP1, TGM2, THBS2, TICAM1, TIGAR, TIMM44, TINCR, TIPARP, TIPE1, TIPE2, TLE5, TLK2, TLR2, TLR3, TLR4, TLR7, TLR8, TLR9, TM9SF1, TM9SF2, TM9SF3, TM9SF4, TMBIM6, TMED10, TMEM150A, TMEM150B, TMEM150C, TMEM192, TMEM208, TMEM230, TMEM39A, TMEM41B, TMEM59, TMEM74, TNF, TNFAIP2, TNFAIP3, TNFRSF10B, TNFRSF1A, TNFSF10, TNFSF13B, TNIK, TNRC6C, TNS1, TNS2, TNS3, TOLLIP, TOM1, TOMM20, TOMM22, TOMM40, TOMM5, TOMM6, TOMM7, TOMM70, TOR1B, TP53, TP53BP2, TP53INP1, TP53INP2, TP63, TP73, TPCN1, TPCN2, TPR, TPTE2, TRADD, TRAF1, TRAF2, TRAF3, TRAF4, TRAF5, TRAF6, TRAP1, TRAPPC1, TRAPPC10, TRAPPC2, TRAPPC3, TRAPPC4, TRAPPC5, TRAPPC6A, TRAPPC6B, TRAPPC8, TRAPPC9, TREH, TREM2, TRIB3, TRIM11, TRIM13, TRIM14, TRIM16, TRIM17, TRIM21, TRIM22, TRIM23, TRIM27, TRIM34, TRIM38, TRIM5, TRIM50, TRIM59, TRIM6, TRIM65, TRIM68, TRIM8, TRIML1, TRIML2, TRPA1, TRPC1, TRPC4, TRPC5, TRPC6, TRPM2, TRPM7, TRPM8, TRPV1, TRRAP, TSC1, TSC2, TSG101, TSLIG2, TSPO, TTK, TTR, TUBGCP4, TUFM, TUSC1, TXN, TXNDC17, TXNIP, U2AF1, UBA6, UBASH3B, UBB, UBC, UBE2A, UBE2B, UBE2D2, UBE2D3, UBE2H, UBE2I, UBE2J2, UBE2L3, UBE2N, UBE2V1, UBL4A, UBQLN1, UBQLN2, UBQLN4, UBXN2A, UBXN2B, UBXN6, UCHL1, UCP2, UFL1, UGT1A1, UGT1A10, UGT1A6, UGT1A9, UGT2A1, UGT2A3, UGT2B10, UGT2B15, UGT2B17, UGT2B28, UGT2B4, UGT2B7, UHRF1, ULK1, ULK2, ULK3, UNC13D, UNC5A, USF1, USP10, USP13, USP14, USP19, USP20, USP22, USP30, USP33, USP36, USP6NL, USP8, USP9X, UVRAG, VAMP3, VAMP7, VAMP8, VCAM1, VCP, VDAC1, VDAC2, VDAC3, VEGFA, VHL, VIM, VMA21, VMP1, VPS11, VPS13A, VPS13B, VPS13C, VPS13D, VPS16, VPS18, VPS25, VPS26A, VPS26B, VPS28, VPS29, VPS33A, VPS33B, VPS35, VPS36, VPS37A, VPS37B, VPS37C, VPS37D, VPS39, VPS41, VPS45, VPS4A, VPS4B, VPS51, VRK2, VTA1, VTI1A, VTI1B, VWF, WAC, WASF3, WASHC1, WDFY3, WDFY4, WDR24, WDR3, WDR41, WDR45, WDR45B, WDR5, WDR5B, WDR6, WDR81, WIF1, WIPI1, WIPI2, WNK1, WNK4, WNT1, WNT16, WNT3A, WNT5A, WRN, WT1, WWOX, XAF1, XBP1, XDH, XIAP, XPA, XPO1, XRN1, YAP1, YEATS4, YES1, YME1L1, YOD1, YWHAQ, YWHAZ, YY1, ZBTB38, ZC3H12A, ZFP36, ZFPL1, ZFYVE1, ZFYVE26, ZKSCAN3, ZMPSTE24, ZNF32, ZNF766

Column: Table_2.xlsx-ALL_exp-APOE
Caption: and NCBI (https://www.ncbi.nlm.nih.gov/). A total of 2,209 ATGs were identified in the datasets ( **Supplemental Table 2**)  Click here for additional data file
Genes (1893): ABCA1, ABCB1, ABCB6, ABCE1, ABCG1, ABHD5, ABL1, ABL2, ABR, ACACB, ACAP2, ACAP3, ACBD5, ACSS2, ACTA1, ACTA2, ACTB, ACTC1, ACTG2, ACTR2, ACTR3, ACTR3B, ADAM17, ADH5, ADI1, ADIPOQ, ADNP, ADRA1A, ADRB2, ADRM1, AEN, AFG2A, AFG2B, AFG3L2, AGBL2, AGER, AGFG1, AGO2, AGT, AHI1, AHSG, AIFM1, AIM2, AKR1B10, AKT1, AKT1S1, AKT2, AKT3, ALDH1A1, ALDH1A3, ALDH2, ALK, ALPG, ALPI, ALPL, ALPP, AMBRA1, ANAPC10, ANG, ANGPT1, ANGPT2, ANK1, ANK2, ANK3, ANKDD1A, ANKRD28, ANKRD44, ANTXR2, ANXA1, ANXA2R, ANXA7, AP1AR, AP1B1, AP1G1, AP1G2, AP1M1, AP1M2, AP1S1, AP1S2, AP1S3, AP2A1, AP2A2, AP2B1, AP2M1, AP2S1, AP3B2, AP3D1, AP3M1, AP3M2, AP4B1, AP4E1, AP4M1, APAF1, APLNR, APOA1, APOL1, APOL6, APP, AQP5, AR, ARAF, ARF6, ARFGEF1, ARFGEF2, ARFIP2, ARG2, ARHGAP10, ARHGAP22, ARHGAP24, ARHGAP26, ARHGAP42, ARHGEF17, ARHGEF4, ARHGEF9, ARL2, ARL3, ARNT, ARNT2, ARRB1, ARRB2, ARSA, ARSB, ASF1A, ASIC1, ATF2, ATF4, ATF6, ATG10, ATG101, ATG12, ATG13, ATG14, ATG16L1, ATG16L2, ATG2A, ATG2B, ATG3, ATG4A, ATG4B, ATG4C, ATG4D, ATG5, ATG7, ATG9A, ATG9B, ATIC, ATL3, ATM, ATP13A2, ATP1A1, ATP6AP2, ATP6V0A1, ATP6V0A2, ATP6V0B, ATP6V0C, ATP6V0D1, ATP6V0D2, ATP6V0E1, ATP6V0E2, ATP6V1A, ATP6V1B1, ATP6V1B2, ATP6V1C1, ATP6V1C2, ATP6V1D, ATP6V1E1, ATP6V1E2, ATP6V1G1, ATP6V1G2, ATP6V1H, ATR, ATXN2, ATXN3, ATXN7, AURKA, AURKB, AVP, AXL, BAD, BAG1, BAG3, BAG5, BAK1, BAMBI, BANF1, BAX, BBC3, BCL2, BCL2A1, BCL2L1, BCL2L10, BCL2L11, BCLAF1, BCR, BDNF, BECN1, BID, BIK, BIRC2, BIRC5, BIRC6, BIRC7, BLACAT1, BLCAP, BLK, BMAL1, BMAL2, BMF, BMI1, BMP2, BMP4, BMPR1B, BMPR2, BMX, BNIP1, BNIP3, BNIP3L, BOK, BRAF, BRCA1, BRD4, BRSK1, BRSK2, BSCL2, BSG, BSN, BST2, BTRC, C19orf12, C1QBP, C1QTNF9, C3, C9orf72, CA9, CAB39, CACNG5, CACYBP, CALCOCO2, CALR, CAMK1, CAMK1D, CAMK1G, CAMK2A, CAMK2B, CAMK2D, CAMK2G, CAMKK1, CAMKK2, CAMP, CAMSAP2, CANX, CAPN1, CAPN10, CAPN11, CAPN12, CAPN13, CAPN14, CAPN2, CAPN3, CAPN5, CAPN6, CAPN7, CAPN8, CAPN9, CAPNS1, CAPNS2, CARM1, CASP1, CASP10, CASP3, CASP4, CASP8, CASP9, CASR, CAV1, CBX5, CC2D1A, CCDC172, CCDC88A, CCDC92, CCL2, CCL5, CCND1, CCNE1, CCNF, CCNG1, CCNY, CCPG1, CCR2, CCR5, CD209, CD24, CD274, CD34, CD36, CD4, CD40, CD40LG, CD44, CD46, CD47, CD5L, CD82, CD84, CDC37, CDH1, CDH17, CDK1, CDK11A, CDK13, CDK16, CDK17, CDK18, CDK2, CDK5, CDK5R1, CDK5RAP3, CDKL1, CDKL5, CDKN1A, CDKN1B, CDKN1C, CDKN2A, CDX1, CEBPB, CELF1, CELF2, CELF3, CELF5, CERS5, CERS6, CFL1, CFLAR, CFTR, CHAC2, CHEK1, CHKA, CHM, CHMP2A, CHMP2B, CHMP3, CHMP4A, CHMP4B, CHMP4C, CHMP6, CHUK, CISD2, CLCN3, CLDN1, CLDN2, CLEC12A, CLEC16A, CLEC4G, CLN3, CLOCK, CLPP, CLTA, CLTB, CLTC, CLU, CNOT4, CNTNAP3, COL18A1, COL1A1, COL4A6, COL6A1, COPS3, COPZ1, COPZ2, CPT1C, CPTP, CREBBP, CREBRF, CREG1, CRHR1, CRHR2, CROCC, CSF1, CSNK1A1, CSNK1D, CSNK1G2, CSNK2A1, CSNK2A2, CSNK2B, CTLA4, CTNNB1, CTSA, CTSB, CTSC, CTSD, CTSE, CTSK, CTSL, CTSS, CTSV, CTTN, CUL3, CUL4A, CUL4B, CX3CL1, CX3CR1, CXCL12, CXCL17, CXCL2, CXCL8, CXCL9, CXCR3, CXCR4, CYB5A, CYLD, CYP19A1, CYP2E1, DAB2, DAB2IP, DACT1, DAOA, DAP, DAPK1, DAPK2, DAPK3, DAPL1, DAW1, DAXX, DCK, DCN, DCTPP1, DDIT3, DDIT4, DDX53, DEDD, DEFB103A, DEFB4A, DENND3, DEPDC5, DEPTOR, DES, DHRSX, DICER1, DIRAS3, DLC1, DLG5, DMPK, DMXL2, DNAJA3, DNAJB1, DNAJB11, DNAJB6, DNAJB9, DNAJC12, DNM1, DNM1L, DNM2, DNM3, DNMT1, DNPEP, DRAM1, DRAM2, DRC4, DRC9, DRD2, DRD3, DUOX1, DVL1, DVL2, DVL3, DYNLL1, DYNLL2, DYNLT1, E2F1, E2F2, EDEM1, EEF1A1, EEF1A2, EEF1E1, EEF2, EEF2K, EGFR, EGR1, EHMT2, EI24, EIF2AK1, EIF2AK2, EIF2AK3, EIF2AK4, EIF2S1, EIF4E, EIF4EBP1, EIF4EBP2, EIF4G1, EIF4G2, EIF4G3, EIF5A, ELAPOR1, ELAVL1, ELK3, EMC6, EMD, ENG, EP300, EPAS1, EPG5, EPHA1, EPHA2, EPHA3, EPHA4, EPHA5, EPHB1, EPHB2, EPHB3, EPM2A, EPN1, EPN2, EPN3, EPS8, ERBB2, ERBB3, ERBB4, ERCC4, ERN1, ERN2, ERO1A, ESR1, ESR2, ESRRA, ETS1, EVA1A, EWSR1, EXOC1, EXOC2, EXOC3, EXOC3L1, EXOC3L4, EXOC4, EXOC5, EXOC6, EXOC6B, EXOC7, EXOC8, EZH2, FADD, FAS, FAT4, FBP1, FBXL2, FBXL20, FBXO2, FBXO7, FBXW5, FBXW7, FEZ1, FEZ2, FGF21, FGF7, FGFR1, FGFR2, FGFR3, FGR, FHIT, FIS1, FKBP1A, FKBP1B, FKBP5, FKBP8, FLCN, FLII, FLNC, FLT1, FLT3, FNBP1L, FOS, FOXA2, FOXE1, FOXK1, FOXK2, FOXM1, FOXO1, FOXO3, FSCN1, FSTL1, FTL, FUNDC1, FUNDC2, FUS, FUT1, FYCO1, FZD5, GAA, GABARAP, GABARAPL1, GABARAPL2, GAK, GAPDH, GAPDHS, GAS1, GAST, GATA4, GATAD2A, GBA1, GBF1, GCA, GFAP, GFER, GFRA1, GGT1, GHRL, GJA1, GJA8, GJB5, GLA, GLDC, GLI1, GLI3, GLIPR2, GLUD1, GNAI3, GNRHR, GOLGA2, GOLGA4, GOLM1, GOPC, GPNMB, GPR137, GPR137B, GPR37, GPRC6A, GPSM1, GPX1, GPX4, GRAMD1A, GRAMD1B, GRB2, GRID1, GRID2, GRIN2B, GRN, GRP, GSK3A, GSK3B, HAP1, HARBI1, HAVCR1, HAX1, HCK, HCRT, HDAC1, HDAC10, HDAC4, HDAC5, HDAC6, HDAC7, HDAC8, HERC1, HERC3, HERPUD1, HEXIM1, HGF, HGS, HIF1A, HIF1AN, HIF3A, HIPK3, HK2, HLA-B, HLTF, HMBOX1, HMGA2, HMGB1, HMGB4, HMGCS2, HMGN2, HMGN5, HMOX1, HNRNPK, HOXA10, HOXB13, HOXC6, HOXC9, HPGD, HPSE, HRAS, HSD17B4, HSF1, HSP90AA1, HSP90AB1, HSPA1A, HSPA1L, HSPA2, HSPA5, HSPA6, HSPA8, HSPA9, HSPB1, HSPB7, HSPB8, HSPG2, HTR2B, HTRA2, HTT, HUNK, HUWE1, HYPK, IAPP, IARS1, IBTK, ICAM1, ICMT, ID1, ID2, ID3, IDO1, IFI16, IFI27, IFI30, IFNA1, IFNA10, IFNA14, IFNA16, IFNA17, IFNA2, IFNA21, IFNA4, IFNA5, IFNA7, IFNA8, IFNB1, IFNG, IFT20, IFT88, IGF1, IGF1R, IGF2BP1, IGFBP3, IKBKB, IKBKE, IKBKG, IL10, IL10RA, IL12A, IL12B, IL13, IL17A, IL18, IL1B, IL23A, IL23R, IL24, IL33, IL36G, IL37, IL4, IL6, IL6R, IL7R, ING1, INPP5E, INS, INSR, INSRR, IQSEC2, IRF1, IRF3, IRF8, IRGM, IRS1, IRS2, IRS4, ISG15, ITGA3, ITGA5, ITGA6, ITGB1, ITGB2, ITGB3, ITGB4, ITLN1, ITPKB, ITPR1, ITPR2, ITPR3, JAK1, JAK2, JMJD6, JUN, KANK3, KAT2B, KAT5, KAT6A, KAT6B, KAT7, KAT8, KCNB1, KCNH7, KCNIP1, KCNN4, KDELR1, KDELR2, KDM1A, KDM2B, KDM4A, KDM4B, KDR, KEAP1, KIF25, KIF5B, KISS1, KIT, KITLG, KL, KLF4, KLHL1, KLHL12, KLHL13, KLHL17, KLHL18, KLHL2, KLHL20, KLHL22, KLHL24, KLHL28, KLHL3, KLHL4, KLHL5, KLHL8, KLK1, KLK6, KPNA2, KPNA6, KRAS, KRT18, KRT5, KRT6A, KRT6B, KRT71, KRT72, KRT73, KRT74, KRT75, KRT76, KRT79, KRT8, KRT81, KRT82, KRT83, KRT84, KRT85, KSR1, KSR2, LACRT, LAMP1, LAMP2, LAMP3, LAMTOR1, LAMTOR2, LAMTOR3, LAMTOR4, LAMTOR5, LARP1, LATS1, LATS2, LCK, LCN2, LDHA, LDHB, LDLR, LEP, LEPR, LGALS1, LGALS3, LGALS8, LGALS9, LGMN, LILRB1, LITAF, LIX1, LIX1L, LMNA, LPA, LPIN1, LPIN2, LPIN3, LRBA, LRG1, LRP1, LRPPRC, LRRC25, LRRFIP2, LRRK2, LRSAM1, LTBP1, LYST, LZIC, LZTS1, M6PR, MACC1, MAD1L1, MAGED1, MAGT1, MAN2A2, MAN2B1, MAN2C1, MAOA, MAP1B, MAP1LC3A, MAP1LC3B, MAP1LC3B2, MAP1LC3C, MAP1S, MAP2K1, MAP2K2, MAP2K4, MAP2K5, MAP2K6, MAP2K7, MAP3K11, MAP3K14, MAP3K6, MAP3K7, MAP3K7CL, MAP4K1, MAP4K2, MAP4K3, MAP4K5, MAPK1, MAPK10, MAPK14, MAPK15, MAPK3, MAPK7, MAPK8, MAPK8IP1, MAPK9, MAPKAP1, MAPKAPK2, MAPKAPK3, MAPRE1, MAPT, MARK1, MARK2, MARK3, MARK4, MAVS, MBTPS2, MCL1, MCOLN1, MCOLN2, MCOLN3, MED19, MEF2A, MEFV, MELK, MERTK, MET, MFF, MFN1, MFN2, MFSD8, MID2, MIF, MINK1, MITF, MLH1, MLKL, MLST8, MLXIPL, MMP1, MMP13, MMP14, MMP9, MSI2, MST1, MT2A, MT3, MTA1, MTCL1, MTCL2, MTDH, MTERF3, MTM1, MTMR1, MTMR14, MTMR2, MTMR3, MTMR4, MTMR6, MTMR7, MTMR9, MTOR, MTPAP, MTRF1L, MUC5AC, MUL1, MVB12A, MVP, MX1, MX2, MYC, MYCBP2, MYD88, MYH11, MYLK, MYLK3, MYO1C, MYO3A, MYO6, NACC1, NAF1, NAMPT, NAPA, NAPSA, NAT10, NBEA, NBR1, NCAPD3, NCKAP1, NCOA3, NCOA4, NDRG2, NEDD4, NF1, NFE2, NFE2L1, NFE2L2, NFE2L3, NFKB1, NFKB2, NFKBIA, NFKBIB, NFKBID, NFKBIE, NFKBIZ, NGF, NGFR, NHERF1, NIN, NIPBL, NKAP, NKX2-3, NLRC3, NLRC4, NLRC5, NLRP1, NLRP12, NLRP13, NLRP14, NLRP2, NLRP3, NLRP4, NLRP5, NLRP6, NLRP7, NLRP8, NLRP9, NLRX1, NMI, NMT1, NOD1, NOD2, NOS2, NOS3, NOTCH1, NOTCH3, NOX4, NOXO1, NPAS2, NPAS3, NPC1, NPC1L1, NPHS2, NPM1, NPR3, NPRL2, NPRL3, NR1D2, NR1H4, NR2C2, NR3C1, NR4A1, NRAS, NRBF2, NRG1, NRG2, NRG3, NSFL1C, NTRK1, NTRK2, NUAK1, NUFIP1, NUMB, NUPR1, NVL, OFD1, OGT, OLR1, OPA1, OPHN1, OPTN, OSBPL1A, OSBPL7, OSCP1, OSGIN1, OTUD7B, P4HB, PA2G4, PABPN1, PACRG, PACS2, PADI4, PAFAH1B2, PAK1, PAK2, PAK3, PAK4, PAK5, PAK6, PAN3, PAQR3, PARD3, PARK7, PARL, PARP1, PAX3, PCBP1, PCDH17, PCK2, PDCD10, PDCD4, PDCD6IP, PDE10A, PDE4A, PDIA6, PDK1, PDPK1, PDZK1IP1, PEA15, PEBP1, PEG3, PELP1, PEX1, PEX13, PEX14, PEX2, PEX3, PEX5, PEX5L, PFKFB3, PFKFB4, PFN1, PGAM5, PGF, PGR, PGRMC1, PHB1, PHB2, PHF23, PHLDA1, PHLDA2, PHLPP2, PI4K2A, PI4KB, PIAS4, PICALM, PIK3C2A, PIK3C2B, PIK3C3, PIK3CA, PIK3CB, PIK3CD, PIK3CG, PIK3R2, PIK3R4, PIKFYVE, PIM2, PIM3, PINK1, PIP4K2A, PIP4K2B, PIP4K2C, PIP5K1A, PIP5K1B, PIP5K1C, PKD2, PKLR, PKM, PKN1, PKN2, PKN3, PLA2G4A, PLA2G5, PLAA, PLAC8, PLCB4, PLCD1, PLCG1, PLCG2, PLCH1, PLCH2, PLD1, PLD2, PLEKHF1, PLEKHF2, PLEKHM1, PLEKHM2, PLK1, PLK2, PLK3, PLSCR1, PMAIP1, PMEPA1, PML, PNCK, PNPLA2, PNPLA5, POC1A, POC1B, POLDIP2, POU5F1, PPAN, PPARA, PPARG, PPARGC1A, PPP1CA, PPP1CC, PPP1R13L, PPP1R15A, PPP1R3B, PPP2CA, PPP2CB, PPP2R1A, PPP2R1B, PPP2R2A, PPP2R2B, PPP2R2C, PPP2R2D, PPP2R3A, PPP2R3C, PPP2R5A, PPP2R5B, PPP2R5C, PPP2R5D, PPP2R5E, PPP3CA, PPP4C, PPP6C, PPT1, PRAM1, PRDX1, PRDX2, PREX1, PREX2, PRG4, PRKAA1, PRKAA2, PRKAB1, PRKAB2, PRKACA, PRKACB, PRKAG1, PRKAG2, PRKAG3, PRKAR1A, PRKCA, PRKCB, PRKCD, PRKCE, PRKCG, PRKCH, PRKCI, PRKCQ, PRKCSH, PRKCZ, PRKD1, PRKDC, PRKN, PRMT1, PRMT3, PRMT8, PRNP, PROM1, PRPF8, PRR13, PRR5, PRR5L, PSAP, PSEN1, PSEN2, PSMD10, PTBP1, PTEN, PTGER4, PTK2, PTK6, PTP4A3, PTPA, PTPN2, PTPN22, PTPRS, PYCARD, QDPR, QSOX1, RAB10, RAB11A, RAB12, RAB13, RAB18, RAB1A, RAB1B, RAB23, RAB24, RAB29, RAB30, RAB32, RAB33B, RAB35, RAB39A, RAB39B, RAB3GAP1, RAB3GAP2, RAB3IP, RAB4A, RAB5A, RAB5B, RAB5C, RAB7A, RAB7B, RAB8A, RAB9A, RABGEF1, RABL3, RAC1, RAC3, RACK1, RAD23A, RAD51, RAF1, RALA, RALB, RALGAPA1, RALGAPA2, RALYL, RARA, RARRES1, RARRES2, RASAL2, RASD2, RASIP1, RASSF1, RB1, RB1CC1, RBPJ, RBX1, RCAN1, RCC2, RDH12, REL, RELA, RELB, RELN, RET, RGL1, RGS19, RHEB, RICTOR, RIGI, RIPK1, RIPK2, RIPK3, RIPK4, RMDN3, RNASEL, RND3, RNF152, RNF166, RNF168, RNF185, RNF216, RNF41, RNF5, ROCK1, ROCK2, ROS1, RPIA, RPL15, RPS19, RPS27L, RPS6KA1, RPS6KA3, RPS6KA4, RPS6KA6, RPS6KB1, RPS6KB2, RPTOR, RRAGA, RRAGB, RRAGC, RRAGD, RUBCN, RUBCNL, RUNX2, RUNX3, RUSC1, RUSC2, RYR1, RYR2, RYR3, S100A4, S100A8, S100A9, S1PR1, SAR1A, SAR1B, SBF2, SCD, SCFD1, SCOC, SCRIB, SDCBP, SDHD, SEC16A, SEC16B, SEC22B, SEC23A, SEC23B, SEC24B, SEC24C, SEC24D, SERPINA1, SERPINA4, SERPINF1, SESN1, SESN2, SESN3, SET, SGK1, SGK2, SGPP1, SH3BP4, SH3GL1, SH3GL2, SH3GL3, SH3GLB1, SH3GLB2, SHC1, SHC2, SHC3, SHC4, SHH, SIDT1, SIDT2, SIGMAR1, SIK1, SIK2, SIK3, SIM2, SIN3A, SIN3B, SIPA1L3, SIRT1, SIRT2, SIRT3, SIRT4, SIRT5, SIRT6, SIX1, SKP2, SLC11A2, SLC16A1, SLC1A1, SLC1A2, SLC1A4, SLC1A5, SLC1A6, SLC1A7, SLC25A46, SLC27A4, SLC29A1, SLC2A4, SLC2A8, SLC2A9, SLC33A1, SLC36A1, SLC36A4, SLC37A4, SLC38A9, SLC3A1, SLC3A2, SLC5A5, SLC67A1, SLC7A10, SLC7A11, SLC7A5, SLC7A6, SLC7A7, SLC7A8, SLC7A9, SMAD1, SMAD2, SMAD3, SMAD4, SMAD5, SMAD7, SMARCA4, SMCR8, SMPD1, SMPDL3B, SMURF1, SMYD3, SNAI1, SNAP29, SNAPIN, SNCA, SNF8, SNPH, SNRK, SNRNP40, SNRNP70, SNX1, SNX10, SNX14, SNX18, SNX30, SNX32, SNX4, SNX5, SNX6, SOCS3, SOD1, SOD2, SOS1, SOS2, SOX18, SOX2, SP1, SP8, SPAG5, SPARC, SPATA13, SPATA18, SPATA31E1, SPG11, SPG7, SPHK1, SPHK2, SPI1, SPINK1, SPNS1, SPP1, SPRED2, SPTLC1, SPTLC2, SQSTM1, SRC, SREBF1, SREBF2, SRP54, SRPX, SRSF3, SSB, SSNA1, SSRP1, ST13, STAM, STAM2, STAT1, STAT3, STBD1, STING1, STK11, STK24, STK25, STK36, STK38, STK38L, STK4, STMN1, STUB1, STX12, STX17, STX5, STX7, STX8, STXBP1, STXBP2, STXBP3, SUB1, SULF1, SUMO1, SUPT20H, SUPT5H, SVIP, SYF2, SYNJ1, SYNPO2, SYT11, TAB2, TAB3, TAGLN, TARDBP, TAX1BP1, TBC1D12, TBC1D14, TBC1D17, TBC1D25, TBC1D4, TBC1D5, TBC1D7, TBK1, TBKBP1, TCF20, TCF3, TCHP, TCIRG1, TCTN2, TECPR1, TECPR2, TELO2, TEP1, TERT, TET1, TET2, TEX264, TFDP3, TFE3, TFEB, TFRC, TGFB1, TGFB2, TGFBI, TGFBR2, TGFBRAP1, TGM2, THBS2, TICAM1, TIMM44, TINCR, TIPARP, TIPE1, TIPE2, TLE5, TLK2, TLR2, TLR3, TLR4, TLR7, TLR8, TLR9, TM9SF1, TM9SF2, TM9SF3, TM9SF4, TMBIM6, TMED10, TMEM150A, TMEM150B, TMEM150C, TMEM192, TMEM208, TMEM230, TMEM39A, TMEM41B, TMEM59, TMEM74, TNF, TNFAIP2, TNFAIP3, TNFRSF10B, TNFRSF1A, TNFSF10, TNFSF13B, TNIK, TNRC6C, TNS1, TNS3, TOLLIP, TOM1, TOMM20, TOMM22, TOMM40, TOMM5, TOR1B, TP53, TP53BP2, TP53INP1, TP53INP2, TP63, TP73, TPCN1, TPCN2, TPR, TRADD, TRAF1, TRAF2, TRAF3, TRAF4, TRAF5, TRAF6, TRAP1, TRAPPC1, TRAPPC10, TRAPPC2, TRAPPC3, TRAPPC5, TRAPPC6A, TRAPPC6B, TRAPPC8, TRAPPC9, TREH, TREM2, TRIB3, TRIM11, TRIM13, TRIM14, TRIM16, TRIM17, TRIM21, TRIM22, TRIM23, TRIM27, TRIM34, TRIM38, TRIM5, TRIM50, TRIM59, TRIM6, TRIM65, TRIM68, TRIM8, TRIML1, TRIML2, TRPA1, TRPC1, TRPC4, TRPC5, TRPC6, TRPM2, TRPM7, TRPM8, TRRAP, TSC1, TSC2, TSG101, TSLIG2, TSPO, TTK, TTR, TUBGCP4, TUFM, TUSC1, TXN, TXNDC17, TXNIP, U2AF1, UBA6, UBASH3B, UBB, UBC, UBE2A, UBE2B, UBE2D2, UBE2D3, UBE2H, UBE2I, UBE2J2, UBE2L3, UBE2N, UBL4A, UBQLN1, UBQLN2, UBQLN4, UBXN2A, UBXN2B, UCHL1, UCP2, UFL1, UGT1A1, UGT1A6, UGT2A1, UGT2A3, UGT2B15, UGT2B17, UGT2B28, UGT2B4, UHRF1, ULK1, ULK2, ULK3, UNC13D, UNC5A, USF1, USP10, USP13, USP14, USP19, USP20, USP22, USP30, USP33, USP36, USP6NL, USP8, USP9X, UVRAG, VAMP3, VAMP7, VAMP8, VCAM1, VCP, VDAC1, VDAC2, VDAC3, VEGFA, VHL, VIM, VMA21, VMP1, VPS11, VPS13A, VPS13B, VPS13C, VPS13D, VPS16, VPS18, VPS25, VPS26A, VPS26B, VPS28, VPS29, VPS33A, VPS33B, VPS35, VPS36, VPS37A, VPS37B, VPS37C, VPS37D, VPS39, VPS41, VPS45, VPS4A, VPS4B, VPS51, VRK2, VTA1, VTI1A, VTI1B, VWF, WAC, WASF3, WDFY3, WDFY4, WDR24, WDR3, WDR41, WDR45, WDR45B, WDR5, WDR5B, WDR6, WDR81, WIF1, WIPI1, WIPI2, WNK1, WNK4, WNT1, WNT16, WNT5A, WRN, WT1, WWOX, XAF1, XBP1, XDH, XIAP, XPA, XPO1, XRN1, YAP1, YEATS4, YES1, YME1L1, YOD1, YWHAQ, YWHAZ, YY1, ZBTB38, ZFP36, ZFPL1, ZFYVE1, ZFYVE26, ZKSCAN3, ZMPSTE24, ZNF32, ZNF766
